Paper: PMC12711532
Source: Rummagene, which extracts columns of genes from supplementary tables. Genes are given as human symbols even where the study used another organism, and not in the table's order.

Column: Table1.docx-1-Reported_Name_or_Label
Genes (17): CINP, AAMDC, NREP, NXPH1, CBLN4, LGMN, DAO, HTRA1, DEFB4A, KITLG, NEFL, BTNL8, SERPINF1, SECTM1, IL17A, ZW10, KCTD2

Column: Table1.docx-1-Entrez_Gene_Symbol
Genes (31): NXPH1, HTRA1, GHRL, KITLG, DEFB4A, CBLN4, SERPINF1, DAO, ZW10, PLAT, MXRA8, ST8SIA1, DGCR2, BTNL8, NEFL, CINP, SEMA6A, IL17A, MYL7, LGMN, AAMDC, APOF, KCTD2, GJA8, GUSB, AIMP1, ADAM11, ADIPOQ, LGALS2, SECTM1, NREP

Column: Table1.docx-2-Protein_2
Genes (40): LGMN, MYL7, BCDIN3D, GUSB, AAMDC, TBCA, APBB3, NEFL, CTSG, SECTM1, DEFB4A, APOF, KCTD2, KITLG, HTATIP2, DAO, IZUMO4, KCNE5, ADAM11, LGALS2, FAM241B, MXRA8, LRFN3, IGFBP5, GLT8D1, DGCR2, PTPRU, GFRA1, PAEP, LEAP2, ADIPOQ, CINP, CCL3, ZW10, BTNL8, GJA8, GHRL, SERPINF1, PLAT, PID1

Column: Table1.docx-4-EntrezGeneSymbol
Genes (34): PLOD3, UGT2A1, NEIL1, C6orf58, PCK2, PCDHGA1, MSTN, CD79A, COPS7B, TCN1, KLK11, ADIPOQ, CST5, GLB1, IL36A, CNN2, TKT, HS3ST5, MSMB, STARD5, SCGB3A1, IFT22, KLRC3, CCL15, RTL6, SNCAIP, FDCSP, LCP1, DYNLT1, BCAP31, TF, TFPI, GIPC1, PIP

Column: Table1.docx-5-Protein_2
Genes (12): HSD17B1, UGT2A1, COPS7B, PLOD3, IL36A, TCN1, IFT22, CNN2, C6orf58, CST5, HS3ST5, FDCSP

Column: Table1.docx-7-EntrezGeneSymbol
Genes (41): APOF, IGFBP5, FDCSP, MYL7, PAEP, APOM, SPINK1, DGCR2, IL36A, CD79A, SECTM1, BTNL8, ST8SIA1, COPS7B, AIMP1, ADAM11, ADIPOQ, SEMA6A, NEFL, DAO, GBA1, DEFB4A, STXBP6, LGMN, SERPINF1, LRFN3, CCL3, AAMDC, PLAT, NCOA2, FAM241B, GFRA1, NAGK, NREP, NMNAT1, KITLG, GUSB, ZW10, CINP, LIMD1, GHRL

Column: Table1.docx-8-Protein_2
Genes (45): KCNE5, MMP10, SERPINF1, CCL3, SPINK1, ST3GAL6, IGFBP5, APOF, PAEP, KCTD2, LGMN, GFRA1, STARD5, PIP, LGALS2, DGCR2, BTNL8, AAMDC, LEAP2, GUSB, FDCSP, ZW10, SECTM1, GHRL, ADIPOQ, GRAP2, BCDIN3D, CINP, DAO, MXRA8, NEFL, MYL7, GJA8, AIM2, LRFN3, GLT8D1, C6orf58, ADAM11, GK, KITLG, DEFB4A, APBB3, CD79A, PLAT, TBCA
